Source: Rummagene, which extracts columns of genes from supplementary tables. Genes are given as human symbols even where the study used another organism, and not in the table's order.

Genes (315): ATP2B4, BAG3, OR7E24, CNOT6L, CPNE9, AXL, GIMAP8, TMEM51, NAIP, JUND, BCL2L11, LANCL2, FAM167A, TMTC4, ID3, SPSB1, POMGNT1, ZDHHC2, MS4A6A, KCNE5, ABHD5, SLC9A8, FAM91A1, C5orf22, SLBP, MYL5, DPYSL4, MRPL22, ACSS2, PRKAB1, CYCS, APOLD1, MTM1, JAG2, CEP112, LRRFIP2, PRR14, TSTD1, PRELP, PHF3, DOCK5, SPDL1, DENND6B, PTK2, PNCK, HLA-DRB1, CES1, FBXL4, B3GNT8, S100A6, DKC1, TMEM81, PPP1R3C, TDRD5, SEPSECS, FSD2, NFIL3, RNASE1, ANKS1B, DMBX1, CR2, FRRS1, MYSM1, IER2, RPS12, PDLIM1, DUSP3, MRPS12, ORC3, DUT, TMEM163, RAB8B, TREML2, CXCL16, CNNM4, TMEM207, CECR2, TACC3, IQSEC1, GOLM1, TRIM37, MGARP, IDE, COIL, KCNA1, CAND2, DRC3, NEB, FBXW8, ADAMTS10, KHDC1L, CEACAM4, SUOX, EXT2, RBM20, HADHB, SLC43A3, PLK3, SPATA22, PSMC2, CHRNB2, DNAJC15, CLDND1, EXPH5, DNAJC6, TEDC2, DAPP1, CTTNBP2NL, MRPL17, HERC6, E2F2, SLC66A3, DHX40, TXNIP, MMP12, KRT222, SUCLG2, KRT72, KDM3B, MMP21, PRDM2, TOX, LRP6, OLFM1, GLOD4, PRKD2, CALCR, IFI27, IQGAP3, D2HGDH, NFAT5, H2AX, OLAH, LAG3, TC2N, NPC2, COG1, GPR63, HTR5A, SLC49A4, LTBP4, PPIC, MTSS1, MTIF3, DAPK2, CLCN4, EIF3F, MSRB1, LIMK2, CASP2, IL31RA, TTC27, EPB41L1, STK32A, PQBP1, CTPS1, RPL26, TOM1, NEK10, MAPK14, STRADB, ELF1, TUBA4A, KLRG1, MAFF, KLHL30, HPGD, CHRNA2, TSPYL4, RNF169, TMEM71, YME1L1, MSX1, UBE2L6, STMP1, DAPL1, ZNF410, CBX6, AVIL, CCNK, ABHD15, CIT, BHLHE40, HSPB1, RASSF5, PPP1R2, CD80, SHMT2, SLC4A2, TEF, FAM171B, CDKL4, ARHGEF11, RORA, SUSD4, KLF2, KDM4D, DNASE1L3, H2AC4, EDARADD, FNDC8, FBXO32, SEPTIN6, FCRL1, COA1, MNS1, UGGT2, CXCL14, PIP5K1C, CBX8, NUPR2, NUP214, AEN, IL18R1, MCM5, PPIF, DLG5, SELL, ERI2, FOXC2, SUPT4H1, MINDY3, SMC4, UNC93B1, KRT86, FZD4, TOE1, GALR3, AKAP12, MUC1, GPX7, SH2D1B, ATM, KBTBD8, CD79B, GRHL3, IARS1, ADORA2B, GSTM4, STAT1, POLR2C, GPR135, CCDC12, GSN, BLOC1S5, MDN1, EHF, RPL12, ACTG2, N4BP2L1, RPL23, SEMA3D, DNPEP, DUSP2, HID1, SRM, ERVW-1, CYRIB, AKAP13, DMWD, CHD7, RHOB, SLC44A3, PROSER3, TSHZ1, PGP, INTS5, CCL17, HAPLN3, PHTF2, YIPF1, AMDHD2, GPR183, POGK, SERPING1, NOTCH2, SHISAL2B, EPSTI1, CPSF1, TRUB1, SPRY2, FOXP3, CSK, TBC1D4, SLC27A1, IRAG2, PRICKLE1, CPD, IBTK, LGALS3BP, MYC, LSM7, UBR1, AXIN2, RUNX1T1, PACS2, CHRAC1, ACSM3, GBE1, FUCA1, EZH2, ZEB1, CDH17, XAF1, OAZ2, STARD5, CHIC2, SCAMP5, CALM1, CREBL2, DUSP8, CDK1, LARS1, SPAG6, SH3BP2
Column: 41467_2021_22975_MOESM7_ESM.xlsx-4_Genesets_used-Unnamed_112
Caption: the core eTreg cell genes, including BATF, CCND2, CCR8, TNFRSF18, and VDR, (Supplementary Data **4**)  Supplementary Data 4

Genes (315): CELF2, VIRMA, ZNF785, SEMA3F, RERE, NEFM, SLC33A1, NUCB1, ZNF592, TAF13, GRAP2, AFAP1, PPP1R15A, CHRM1, ANGPTL2, TEDC1, DPEP1, UBR7, MCM3AP, SPTAN1, C1S, STARD9, HADH, DIRAS2, CD1E, ITGAX, HAP1, NEK11, LGALS3, LIX1L, ZSWIM8, UBE2D2, MRPL11, TFDP2, SMC4, CRMP1, REXO2, SYMPK, CNP, CIBAR1, TMEM8B, AACS, GUCD1, RAI2, GUCY1B1, NBN, RXFP1, CDPF1, GPR6, ELK4, FNDC3A, GARRE1, TGIF1, ADAMTS6, SELE, PLIN1, TNFAIP2, RBMX2, FETUB, TYRP1, PTTG1, TCF12, PTK2, LEPROTL1, SLC8A3, UBALD1, SIK1, DAXX, PAK1, DMP1, PEX26, SEMA6C, CDK2AP1, SLC25A51, PLA2G12A, SH3BP2, STX12, ABCG1, CD300A, RSPH6A, DDX18, TOX2, BCL2L11, CCT2, TRAF4, ABHD5, CISD1, FAM3D, CA12, CCR7, PALM, GNGT2, TEX2, ST3GAL1, SMAD7, MCPH1, ZCCHC24, BEND5, CKB, ELL2, HDLBP, ETNK2, WSCD2, RGS19, TMEM71, ABHD14A, UBQLN1, RPL36, CCS, TMIE, ZNF420, WDR90, BAIAP3, SHCBP1, SLC44A1, SLC45A1, RAB3IP, ZC2HC1A, CSDE1, PTDSS1, TXNL4A, MINDY1, KLHDC7A, EIF1AX, BBS10, ABCC3, HSD11B1, ARL13B, CCND1, F8A1, HNRNPLL, DISP3, COIL, KLF17, HLA-DQB1, SYT11, ITGB7, SUPT7L, SEPHS2, PRMT8, KNL1, RNF6, ASB7, LTA, FMNL2, CAPSL, HP1BP3, NLN, LRRC26, DHFR, SALL1, NOL8, LRRC32, NOP56, ZNF674, CASP7, ARPC1B, ITGB2, ATP5MC1, KIT, SLC66A2, BNIPL, USP40, TNFRSF4, DAPK2, ARPC1A, SLC22A3, SLC43A2, FERMT1, GOT2, HUS1, ANXA1, ERN1, SMYD4, ENO1, PLAGL1, GSTA4, TCF7, TRIOBP, DUSP6, CADPS, CEP112, SPACA7, FMR1, SPEN, GSR, PHKB, AKAP1, SUPV3L1, CREB1, TUBB2B, ATAD3A, RNF130, UCKL1, FEZ2, MRFAP1, LIG1, PLS3, TXN, TAS2R4, ATP5F1D, SDCBP2, CIRSR, OTULINL, ICOS, IL2RA, RND3, PREX1, LRFN5, FAM170B, GPR183, SLC35D1, ZDHHC24, GCNT3, LAIR2, PJA1, SPHK1, MLLT11, ULK2, CDC25A, PPM1L, SLC27A2, STK25, RASGRP2, GSTT2, RPL32, CPNE8, YTHDF1, CACNA1C, TINAGL1, NCAPG, ANK3, HTR2B, MICAL2, SLC39A4, HCFC2, PDE7A, PHTF2, CENPE, FSHR, SUSD3, RAMP2, TRIM25, PLK1, C9orf78, SPAG6, MAN2B2, NPC1, ADAR, IMMP2L, PRKAB1, EDAR, MAP2, SLC43A3, CHRNB1, FKBP7, IGFALS, DUSP23, SCRT2, IRGQ, RPN1, TRIM59, GALK1, KMO, LIMA1, IPO9, FGF1, CX3CR1, HLA-A, MAP7, ZHX2, SLC1A6, AGTRAP, CITED4, TGM2, FGF18, GJD3, PLXNA3, STAP1, SKA1, LPAR6, GRAMD1A, MKX, GLCCI1, EML3, MID1IP1, HNRNPA2B1, PITPNC1, VCL, NAA15, STK32A, PARD6G, CD226, SYNJ2BP, P2RX5, NEIL1, IRX4, FBXO39, TMEM176B, CHKB, AZIN1, RPL29, ILDR1, RIMS3, LPP, SLC9A6, CNPY1, RHBDD2, IARS1, SLC4A1, SS18, TRUB2, HNRNPM, CSNK2B, FANCG
Column: 41467_2021_22975_MOESM7_ESM.xlsx-4_Genesets_used-Unnamed_113
Caption: the core eTreg cell genes, including BATF, CCND2, CCR8, TNFRSF18, and VDR, (Supplementary Data **4**)  Supplementary Data 4

Genes (312): ARF4, PPP1R14D, ZC2HC1A, C1QC, PDLIM1, SPEG, TTLL5, PTPRG, LASP1, ST8SIA4, WDR35, LSM10, TSGA10, RIOK2, RFTN2, PSMB8, ICA1L, CSNK1A1, TMF1, MICAL2, EXTL3, CDKN2C, GPR146, SNUPN, DUSP4, PLA2G12B, STK16, LMO2, TMEM154, EXOSC5, SGF29, EVC2, REG3G, APOBEC3B, CHRNG, CISH, FEM1A, CASP7, ASPSCR1, SLC41A2, TLR7, ADAMTS6, EPSTI1, FCF1, COL10A1, PVR, ARL1, C11orf71, CLTCL1, RIMS2, MTFR1, ABITRAM, IL12RB2, LAMP2, PEPD, SPTY2D1, NR3C2, CMC1, RGS12, ZNF25, PPP1R3D, ARCN1, ANKFY1, TAX1BP3, FAM78A, SCD, PRDX6, FBXW4, ACTB, SLC41A1, GPX1, CHD7, ITM2B, SLC4A7, CERS4, SSH2, CCDC61, HAT1, CYP2J2, ATP6V0D1, GTF2H5, POLR2L, CHMP5, VIPR2, SDHB, ARHGAP11A, MDM2, CRY2, LRRC3, MELTF, HELQ, NUAK2, SLC6A7, ANGPTL1, TG, SYNJ1, CDC25A, MAST3, MCFD2, ITPR2, BRCA1, PITPNB, DDX5, DEFB126, CYBB, IFIT5, MRPS11, MASTL, HYLS1, NBEA, RSRP1, DHCR7, GALNT14, VPS29, TM7SF2, LCMT2, RAI2, MCM7, PDPK1, GPR139, RFC3, ZBTB32, PIAS3, CAMSAP2, ELK3, KHDC1L, TANC1, PTK2, P4HB, ICAM4, RAB37, TBC1D10B, SLC35F2, ZC3H14, CASP9, S100A11, B9D1, TIPE1, SECISBP2L, RPL38, TMEM243, WDR13, KAT2B, PPP2R1A, SURF4, TBX3, IL10RA, NIPSNAP3B, POGLUT1, NSMF, UCK1, RASL11B, IRF6, LGALS3BP, GSTA3, HDGF, CRYBB3, NIN, NMD3, RACGAP1, PPIA, ADGRL2, BRI3, HAVCR2, USP1, OAS1, CES5A, ARHGAP21, KIF23, PER1, CA5B, FHIT, MATN2, FREY1, ZAR1L, WDR74, CENPI, PELI2, CLIP1, LRRC45, VSIG2, RAB27B, GPR183, CFAP20, CDC42SE1, PRXL2C, NDN, STMN1, SPATA6L, DDX49, LAPTM4B, GIMAP8, HAS3, CCNP, SLC29A1, C2CD5, UBE2D1, RPL3, STK25, MAP7, PLA2G7, PSENEN, LRRC8A, MLLT3, RPLP0, BUD13, MED7, YWHAE, TRIM16, S100A4, APOE, PAGR1, BCAR1, ZW10, SEMA4A, LCP2, PRDM4, CRH, ZFP36L2, HTR2B, MTMR3, PPA1, CTNND1, RNF144A, PRDX2, NECTIN1, SEMA4G, CHAC2, LTB, HES6, SCAND1, SYK, SNX18, SOX14, ATP8B3, ZBTB44, NFAT5, SMARCA5, ACADL, ATP9A, DYNLT3, SSH1, EMP1, SVIL, INPP5A, SRC, NEDD4L, PSMA6, CCR8, NOSIP, ERI2, MCM10, RACK1, FOXF1, PIK3R5, TRIM33, CAMK2D, ILDR2, STIM2, SCARB1, TM9SF4, BPNT2, MGAT5, FANCI, NFKBIZ, MIS12, GET4, SRCAP, ARL2BP, MYLIP, IRF2, TMEM88, MFSD8, MBNL3, CENPN, GPR143, LDLRAP1, TTLL7, CCDC85A, H2BC4, ARHGAP20, TRAT1, GP1BB, ANKRD6, SLC43A3, ZMPSTE24, QTRT2, TRANK1, GOLGA8A, MAPK8, HOMER1, RRM2B, EPB41L2, CD9, EOMES, OLFM2, VPS13C, CHMP1B, TAPT1, IRF8, PROK2, TTC9B, FEM1B, GTSF1L, MEDAG, GCH1, FADS3, PAX6, BUB1B, CPOX, TLE2, BIN3
Column: 41467_2021_22975_MOESM7_ESM.xlsx-4_Genesets_used-Unnamed_114
Caption: the core eTreg cell genes, including BATF, CCND2, CCR8, TNFRSF18, and VDR, (Supplementary Data **4**)  Supplementary Data 4

Genes (311): TRAF3, SIGMAR1, THEMIS, MRPL51, NHERF4, RPL27, NUFIP1, ITGB3, SLCO4A1, TMED10, CCDC88B, EYA2, DHFR, MSL1, XRN2, MAMLD1, THUMPD3, TMEM158, ZNF397, ATP6V0A2, HSD17B11, CASP7, SLC4A9, UEVLD, PLA2G15, FOXP3, SMS, IFI27L2, ZNF318, SANBR, DSE, GARIN4, MYORG, SLC22A15, SMTNL1, RAB27B, FKBP7, MASTL, CCDC125, TRMT2A, EGLN3, ZNF8, PCM1, MORC2, PFN2, CXCL2, EXTL2, UFM1, PLAG1, PIAS1, MYLIP, TRAFD1, RIPK3, MYO7A, PAPSS1, RHBDF2, ZBTB20, ITGAM, TUT7, CHGB, STK39, TDRD3, GRSF1, RXRA, BUB1, FUT7, UGCG, FAM110A, COL5A1, SPO11, PTPRJ, LAX1, NUSAP1, CHKA, MSL3, SOX11, FOSL2, TMEM140, DKK1, ASXL1, C4BPA, ABCA1, FAM168A, ITGB4, RHOBTB2, CBLB, ACTA2, EDN1, ADPRH, CEP164, IMMP2L, NDUFB7, TRIO, RHO, PTCD2, ZNF740, PKIA, RTN4, SERINC3, RTP3, ACADL, CDKN1A, GPRASP1, DCAF6, COX6A2, CLCN3, ADGRL1, DLK1, CYP39A1, HIGD2A, PTBP3, RBM8A, ANGPT4, CEP89, PMM1, GPR65, PIP5K1B, PRXL2A, KLF12, CARD16, NEMP1, IGSF3, CREB3L3, TTC21A, RSPH6A, STC2, IL27RA, ROBO4, RNF44, EBI3, NFXL1, OTUD5, GALC, ABRACL, RAD1, MYADM, NUDT2, ASAP1, RFC5, GRHL1, MANEAL, ACAD8, RAI1, MAP2K4, SRGN, PTGER2, NCAPG2, ARHGAP19, MPC2, ADAM12, LHPP, USP4, TMCC3, PLD3, CSN3, RINL, WDSUB1, CMKLR2, LTB, GOLGA3, CCNO, DAAM2, SARS1, DPT, ANKFY1, NACC1, NUMA1, TSC1, AXIN1, PTGR3, CYBB, DDX21, CCNK, TMEM42, SAV1, CDR2, MRPL57, MPP2, S1PR1, PAQR8, SLFN5, HECW2, SLC13A4, SLC6A3, GSTO1, ITGB8, LAYN, FGA, TCF7, TCEAL9, NKX3-2, SPRY2, CEP95, MSX2, CRLF3, MPZL2, ITPR2, GTF2IRD2, SIL1, LYST, NPC2, FGL2, GOLGA5, ZNF878, BAZ1B, PEX11A, DRC1, AGPAT5, VAMP4, ESD, GDAP1, TXNRD1, CORO1A, TMT1A, APPL2, RNASE4, PHLPP1, TMEM176B, PRR36, GNA14, AOC1, RPUSD3, CDKL2, SPR, WDR81, SLC39A7, CCT3, WIPF2, SLC43A2, CLU, FAM216B, SLC33A2, P2RY14, GBP4, THBS1, STT3B, SQLE, GPATCH4, CAD, HERC6, MED25, GXYLT1, CXCR3, AGO4, STARD3NL, STK17B, CFAP61, PBX2, PYGO2, TM6SF1, DUSP7, PHTF2, USP7, ARNT2, NDUFB11, HAUS7, PRSS12, MRS2, CALHM2, HLA-A, RABGGTA, FBXO28, CAPZA1, POLR2C, NF1, FMR1, SERPINB2, RELN, OSBPL3, HPSE, UXT, ELL2, PLEKHB2, GYG1, FBH1, ZBTB25, IPCEF1, LRRC3B, PGM2L1, HSBP1, MYH14, RBL2, RASGRP2, TNFRSF9, CKAP2L, KARS1, CLTC, SEC61B, TNS4, CCDC117, CALM3, C1GALT1, TMCC2, CDC42BPB, EXOSC1, ALDOC, CPLX2, WDR55, CLTA, SENP6, NOL6, TMEM186, SLC44A1, ZFHX2, LAMA2, METTL15, TMEM170B, NHP2, RPL30, ELAVL1, MAST3
Column: 41467_2021_22975_MOESM7_ESM.xlsx-4_Genesets_used-Unnamed_115
Caption: the core eTreg cell genes, including BATF, CCND2, CCR8, TNFRSF18, and VDR, (Supplementary Data **4**)  Supplementary Data 4

Genes (306): STARD4, NFIC, SIK1, COL9A2, CABLES2, SOSTDC1, IFITM10, TRAPPC2B, NUAK2, HRCT1, SLC39A1, DOK1, SLC44A3, CCSAP, C2orf68, CCNK, PTTG1IP, NELFE, POU2F2, HIBCH, NAT9, GP1BA, BTG2, HYAL3, HOXB6, SPIN1, TGM3, ANKRD12, CSRP2, PATJ, FABP3, ACVR2A, CABLES1, KIF13A, CD320, A4GALT, FAM86B1, ERN1, IFT81, SH3BGRL3, P2RY14, SLC13A2, RGPD4, TOMM70, SMAD3, SCNM1, EVI2A, REV3L, BOD1, ARL6IP5, RARG, EBPL, JAK2, ETHE1, PRPF31, CFAP299, MUC20, COQ8A, RPL32, CTSD, FAHD2A, ITGA10, CLTCL1, UPK1A, SKIL, KRT81, PNPLA3, DUT, BMF, HSPA12A, TRIM39, CSRNP2, NR1H3, RAD9B, ZFAND5, CD83, IGBP1, PMCH, CMTM5, CES1, OAS1, TNFRSF8, ANGPTL7, RPTN, UNC13D, IVNS1ABP, MAPK7, JAK1, TNKS, PRKAR2B, KCNA5, TMCC1, B4GALT4, LIX1L, SLC45A3, STAT1, SNX3, DOCK5, SUMO2, CRPPA, PDXDC1, LANCL1, SLC20A1, RARS2, GLI1, MYBBP1A, HGH1, DTNB, CREB3L4, IFT122, MPPE1, CREB5, PRP4K, FH, AACS, HOXA7, FCMR, TLCD2, ISOC1, H2AB2, MNDA, AARSD1, ZNF394, TYMP, NEGR1, LMAN1, RNF144A, PRDM1, GCH1, CTSB, TEX2, SIPA1L1, DSP, CDC50B, TACC2, PRF1, LMBR1L, SLC41A1, PRKD2, ACTR6, HMGCR, S100A11, PUDP, H1-0, HS6ST1, MEF2C, ARRDC4, TTC3, POU3F2, GABPB1, MYC, AMFR, DALRD3, PSMD12, IVD, LAYN, PDP1, LCORL, FOXM1, PRKCD, APOL2, GADD45G, LDAF1, ECHS1, CBX6, HRH4, NPEPL1, RBBP8, GXYLT1, SPDYE18, HIF1A, GALNT6, SLC12A4, SLC22A2, ASAP1, S100A9, CHN1, ZC3H12C, TERF1, PRSS58, CFTR, MAP3K11, SLAMF1, CACNG4, CEP295NL, SDCBP, ASMTL, PTBP2, CYP2E1, SH3PXD2A, LRIG1, CATSPER1, RHOH, TYSND1, MTG1, IFIT1B, PPP1CB, TACR3, H2AZ1, HAVCR1, JUNB, CCDC137, BORCS7, PLCXD2, XCL1, CSRNP1, P2RX7, MMP11, C9orf78, CKS2, SEC24D, DUS4L, HOXB7, SHE, CCND2, CAPG, PANK3, MEF2D, RAD54B, TCF19, LPAR3, ABCC2, PDLIM1, FBXO32, BTBD1, RDH16, RNF145, SMC2, CYYR1, ZBTB42, PNPLA8, SPATA13, ELK3, HYCC1, NTN3, RFK, IFI6, LRRC18, COTL1, KLRC2, CYLD, IL2RB, WNK1, MLLT3, DNAJC3, EPHA6, SNRPA, B3GNT3, TEC, BCL2A1, TP73, LRCH1, HPCAL1, BTBD9, VAV2, UNC45B, ARL14EP, BACH2, POU2AF1, CSGALNACT2, COMMD7, ICMT, IFNG, CD96, TINF2, ABI2, DNAJA1, SCRG1, ATIC, LGALS13, RPS6KC1, DACT1, PSME2, SERPINE1, LGI2, STK38, PRKAB1, LRP1, HEXB, ANGPTL4, HUWE1, DMPK, OCM, PCDH18, KLHL2, FCGRT, DCTN3, ID2, GGH, SELENOT, BEND5, MAP2K2, HCN1, NSF, MDFIC, NOCT, OMA1, PLCG1, RSPO1, IRF2BP2, HNRNPAB, RAD1, RPL31, CYTL1, PHLDA1, TEX264
Column: 41467_2021_22975_MOESM7_ESM.xlsx-4_Genesets_used-Unnamed_116
Caption: the core eTreg cell genes, including BATF, CCND2, CCR8, TNFRSF18, and VDR, (Supplementary Data **4**)  Supplementary Data 4

Genes (312): ATXN1, CXCR6, STIM2, IFT56, MBD2, PDIA6, PAK1IP1, NKG7, GPM6B, GCA, SRP19, MAP3K8, TRIM6, CR2, TXNRD3, CHSY1, EXOC6B, CLYBL, DGKD, FANCC, MRPL19, NUP37, SST, SSR2, FHIP1B, DDAH2, HIF1A, VCL, CARNMT1, SLC2A3, GLRA3, SLC25A19, ACAA1, PEX26, KRT20, TNFSF11, AK2, TOR3A, SLC25A53, SMAGP, ANKIB1, HSPBAP1, ZNF804A, ESS2, COTL1, SLC43A3, SMURF2, FAM241A, PRMT1, ZNF287, PCP2, ARVCF, SAPCD2, HOXA4, PFDN4, NUP153, GALC, ABCB10, TXNDC15, FAM163B, SERINC5, NUDCD3, BCL11B, YDJC, CYSLTR2, RIN3, NPC2, GPR137B, ITGAE, GINS1, CDK18, CD99L2, LAX1, DRG1, RNF19A, ANKRD13C, AVEN, GBP1, PIK3IP1, WIPF1, SMARCD3, CISD1, SYN1, STK26, FAM78A, EHD1, NELFCD, LTA, IL1RN, GPR171, FAM135A, ARID5B, SRP68, FAM153A, HSPD1, PAQR3, HGSNAT, PRKCSH, VIL1, IL15RA, IL1A, ZNF609, MBNL3, CKS1B, ADAMTS15, NEFM, HIVEP3, TTC14, IL10RA, HDAC2, MGAT1, CNPY1, YEATS4, LGALS3, USP9Y, PROCR, RAD51, BLTP2, STING1, GLT8D1, MRM3, LIN9, COL8A2, NWD2, TUBG1, SNAP91, ZC3H7A, KLHL24, SAMSN1, MGLL, SORD, SMAD1, CHMP6, SCAMP1, APOL1, CENPH, RTL8B, KCNN4, CSF3, LCLAT1, HDAC9, AGPAT5, AGT, TAF1D, SYN2, IGDCC4, CETN2, DLG3, MED10, RASA3, HVCN1, RNF175, FCGR2B, LAPTM4A, WDR3, KANSL1L, VAV1, PPP6R2, MTX1, CASP4, NAMPT, ADGRE1, SLC34A1, XPC, CPVL, HMGN2, EXTL2, CLTA, UBE2A, TCF4, IL4R, CTNNA2, DDX31, TPRG1L, HBP1, RPL32, KPLCE, CELA1, GOLM2, SP100, TONSL, CHST10, DHCR24, IFI30, PRDM10, FKBP1A, LCP1, CKAP2, NT5E, NDEL1, QTGAL, RASL11B, HPS3, B4GALNT4, SPRY3, ACTR6, SLC35F3, COX18, IFT80, EPC1, GAST, TRIP4, BLTP3A, SMARCA4, TARS1, FANCI, NUDT1, RBBP7, AMN1, OCM, ACOT11, CEP89, ZSCAN18, PROC, PXMP2, HERC3, ZIC5, MAGEB5, BCKDHA, SLC16A7, MS4A6A, MBD3, EXTL3, LIPN, LTA4H, MZB1, MLKL, IGFBP4, GPR15, DDB2, COLGALT1, IL7R, SCNN1G, FAM78B, PROM1, AIDA, EMID1, ACSL6, GRK3, UBE2Z, BEX3, CRELD2, IGFLR1, ZNF124, RAD9B, MFSD6L, DDX46, FARP1, SC5D, WNT9A, IFT38, FLT3LG, PLCH1, TNFRSF13C, CALCB, AGAP1, CDC42BPB, CYP27A1, FKBP11, CAMKMT, SERTAD1, EEF1B2, RNASEH2B, GPX7, MLH1, SLC39A1, FMR1, NDUFB10, UQCRHL, PTGS2, PIM1, KLHL8, POLR2E, UQCRC2, UBP1, MARCHF8, SLC20A1, PTDSS1, ITGAD, CDKN2D, PBLD, FNDC4, HLA-DRB1, NUDCD1, LAMA3, COMMD1, ZFAT, RGS10, REXO1, LAD1, PREB, YWHAH, CD86, STYXL1, CREB3L2, RNF183, SHISA5, WFIKKN2, UQCC3, C21orf58, DSE, DNAJC25, TP53I3, OPTN, ERAP2, SEC16B, BUD31, SLC25A45, CSPG5, AGO2, CNGA3, ARL6IP1
Column: 41467_2021_22975_MOESM7_ESM.xlsx-4_Genesets_used-Unnamed_117
Caption: the core eTreg cell genes, including BATF, CCND2, CCR8, TNFRSF18, and VDR, (Supplementary Data **4**)  Supplementary Data 4

Genes (308): RAB33A, CD38, UPF3B, DDX10, PPP1R14B, PTTG1IP, COX7A2, RAB11FIP5, LRP12, ROBO2, DNM2, VPS37B, TXK, FBXO46, GSTT2, TANC2, DNAJC9, SMAP2, CA13, CXCR3, UBD, COA5, ATP5PD, CST3, CCT5, EFHD2, IKZF3, IL12A, C1S, SLC25A53, TMEM65, GNB2, CLCF1, YTHDC1, SLC35F3, ATXN2L, TRIP10, ZNF490, ATP5PF, CLNS1A, NRAS, CLDN15, GCLC, LDLR, CTLA4, MECP2, SSH2, ITGB1, GRAP, TMEM106C, SERPING1, SCARF2, CR2, DAB2IP, FXYD2, TMCC1, DEPTOR, SEMA4A, KLHL14, EHD4, GLA, ACAT2, MMP27, ST3GAL6, RPS27L, GHDC, EIF3B, MOCS1, SATB1, RALBP1, TET2, HLA-A, IL20RB, RPL8, ERG, LFNG, ZZZ3, FGD6, CD68, SSR2, SLC25A2, TBC1D9B, CTTN, PSD3, OCM2, POLA1, HDHD2, OAS3, CHPF, HYAL3, LEF1, ADCY7, PNP, MARCHF10, BOLA2, SNAPC4, SLC15A3, UBXN8, ARHGEF1, KRT18, PEX11A, GBX2, FLOT2, TUBGCP2, SLC25A51, FUT8, MZF1, WDR45, STX7, TCP1, ZNF496, DPH6, SPIRE1, RCAN3, PDAP1, KLF13, ZFP64, PRR13, DNAJC7, COQ10B, EPSTI1, NEK2, ULBP1, KDM4A, CLTA, ING2, DBI, RABIF, SACK1H, ARC, TBX4, POPDC2, EPB41, TLR4, EMC7, CYP27B1, NFKB1, ESM1, CXCL2, ECSCR, PAPSS1, LRRC19, OAS2, NCEH1, GOSR1, ICAM2, IL7R, SLC7A11, HECW1, YWHAZ, SAR1A, CPNE9, ADAMTS1, TCF7, ESCO2, PSMC3IP, CCR9, CPD, RAPH1, CNOT4, TBC1D19, PKP4, KLHL35, SLC31A2, PLIN5, GKAP1, DYNC2I1, TAPT1, TACC2, CKS2, HCN4, COL11A2, UTRN, CCR6, ZYX, ARSB, DYSF, HJURP, TNFRSF14, RARG, ILKAP, SUCO, SELL, SMYD3, KAZALD1, HS3ST6, TEX15, PRF1, NAALADL2, SPTAN1, TIMM13, BUB1, NMI, TGM6, FBLN5, SLC39A1, HRH4, CPN1, MGAT4A, SLC66A3, PPIL6, CD96, ANKRD28, DNAJB12, CYP2A6, RGS1, DAAM2, SPRY2, MAP2K3, DDX20, STAT1, NKIRAS1, COL6A2, CPT1A, FRMD4B, ATG2B, WDHD1, PLEKHA7, ASB15, UPK3A, CDIN1, PHKG2, SIPA1L1, MLLT11, PHYHD1, PRPF3, UFM1, NPC1, PDE6D, NSUN2, TMEM268, BATF, CYP11B1, DEPDC1, ELK3, CD83, TIFA, IKZF1, WNT5B, RPL38, MLKL, BHLHE40, NKG7, MPO, MAK, ATP2B3, PLPP1, TMIE, NELFB, GDPD3, THOP1, COL15A1, NHLRC3, CCT6A, EDNRB, CRTC3, ARIH2, CSTB, FZD6, CZIB, IL1R1, FASLG, TNFSF14, NENF, RNF41, ZSWIM5, IER3, LY86, IFITM3, A2M, COMTD1, TWF2, CCL18, ECD, SFPQ, C3AR1, C2CD5, SYNJ1, CEP85, HSD17B7, BSCL2, IDH3A, DIDO1, GLRB, GINS4, FLOT1, ING3, TMEM106B, SRD5A3, RESF1, ZNF652, PLOD3, ATF6, CAPN5, INHBC, POLR2E, ADAM9, FAM50B, EHD3, FLNA, SERPINE1, SRRD, ZBTB18, FTL, RMND5B, CAMKV, PWWP2A, PMVK
Column: 41467_2021_22975_MOESM7_ESM.xlsx-4_Genesets_used-Unnamed_118
Caption: the core eTreg cell genes, including BATF, CCND2, CCR8, TNFRSF18, and VDR, (Supplementary Data **4**)  Supplementary Data 4

Genes (308): PNPLA7, FAF1, GRPEL1, FCGR1A, RNASEH2C, SYNGR1, COPS7A, PNRC1, PTPN9, AAK1, IL4R, NOTCH4, IL18R1, CTU2, DYM, HEXIM1, ASTE1, C2orf76, NUAK1, C3, ABHD6, HPCAL1, TFIP11, ZNF846, TCERG1, UBE2M, PHYHD1, STK10, FOXK2, ORC6, USPL1, EI24, CENPT, LSM4, APOBR, CRBN, CCR6, SEC16B, TIMP2, LIPA, OCM2, SLC43A3, PCDH1, SULT1A1, TNP2, SECTM1, HELLS, NTS, IKBKE, SLC4A7, INPP1, NCALD, HIGD1B, TLX2, ZNF32, RSAD2, DDX50, SLC25A34, FHAD1, SLC2A3, HINT3, QSER1, PRIM1, GSK3B, CDHR4, BTBD3, CCL20, PLIN2, GCAT, TOP1, FBXL12, RAB20, UST, LMLN, DOCK2, GCNT3, MAP7, ONECUT3, MAPRE3, STAT5A, MYL7, RPS6KA2, FYRD1, SAXO5, NFIL3, RCCD1, SLC6A8, FBXL8, PTPRK, PARP16, DGCR8, EFHD2, PIP5K1B, CYTH4, KLHDC2, ERH, ADPRM, ABCA9, OTOR, LTB, CNPY1, SIAH1, ST8SIA1, CMTM3, CSRNP1, EVI2B, FHIT, NCF4, MLEC, DGCR6, ECE1, PARPBP, MYH15, HTR3A, SNAPC3, ARPP19, SRL, NPBWR2, ANGPTL8, ACTRT2, CHST15, TGFB3, KRTAP15-1, FKBP11, RFC5, STON1, NPC1, ZC3H15, SLC35B3, DCUN1D3, ZCCHC14, NIT2, MAL2, TAX1BP3, CEP85, ECH1, DDX24, S100A7, C1orf94, ERN1, SLC5A2, CBL, CD1D, BCAP29, UTP6, TRIP13, PSMA4, ERG28, MAPK7, LRRC59, HIC2, SRGN, AMFR, SSH3, WSCD2, PDCD1LG2, TASP1, CHD9, AHNAK2, CCDC157, SEPTIN10, CCDC92, ZNF443, TDRD7, ATP6V0E2, RASGEF1B, SLC35F3, SLC67A1, RNF144A, TNFRSF8, TADA3, FJX1, CAMK4, PRPF38B, PIK3AP1, ERAP1, GPAT3, FOXO1, GCC2, ADAMTS5, EBLN2, AMIGO2, RRAGA, PSMA5, MPZ, GSTK1, ARL5A, GAB3, ZCCHC10, SLAMF1, BANF1, MEGF9, SH2D1A, LRRN3, LRRC1, CST8, LAMC1, G3BP1, PCNA, GABARAPL2, HECW2, DRC1, H2BC5, MAP4K4, RPL4, NES, HOXA1, ZRSR2, COIL, MRPL42, PCED1B, CASS4, SCAF1, GAB2, CD74, SMAD1, CCDC171, HOPX, CHRNA1, WWC1, GINS1, CD81, FOSL2, DNAJC22, S100A8, SKIC8, C3orf70, TMEM140, PAIP2B, CCL2, NEDD9, SAMHD1, CTSB, CTSV, FBP1, SETX, MYOM2, MPO, MARK3, USP1, IRS2, LGALS1, DAPK1, HAUS6, HEXD, TUG1, GINS2, DNAJB14, SMIM8, KCTD12, AASDH, ADAR, PACSIN1, TLE5, FURIN, GPR35, CANX, HNRNPR, TRIM69, GIMAP4, LGALS3, IRF4, KLF6, LOX, CDC14B, TACC1, CCL19, SEC13, ELP1, HEMK1, MORF4L2, LATS2, MRPS33, ECPAS, CD83, MYO1E, C1orf21, MLF1, INPP5F, IMPA1, EHD3, CENPA, SLC25A42, UHRF1, GPRASP1, NCAPD2, SLFN12L, SMN1, CRLF2, HOXA7, ELAC1, NQO1, FKBP8, SLC25A45, PLK2, TENT5A, AIM2, SRRM1, BTK, IL27RA, IL17RB, PISD, CENPM, SPMAP1, SAP30BP, IL15, TST, DCP1A
Column: 41467_2021_22975_MOESM7_ESM.xlsx-4_Genesets_used-Unnamed_119
Caption: the core eTreg cell genes, including BATF, CCND2, CCR8, TNFRSF18, and VDR, (Supplementary Data **4**)  Supplementary Data 4

Genes (312): ANXA2, PEX5, HID1, SLC26A6, TSNAX, RAB11FIP1, CISH, SAMSN1, RNF19B, RANBP1, CASP1, CACNA1S, MRPL15, TBC1D2B, CDKN3, SH3BP5, MLEC, CALML5, CNGA1, PPA1, KLRK1, RAB26, EPOR, BRME1, VASP, CAMKK1, DTYMK, CNTFR, IL36R, PPP2R3A, CDK4, IGFBP4, MT1A, H2AC6, SRL, CCDC175, SLC46A1, SLC52A2, BRI3BP, MSI2, OTOS, WAC, AKAP5, RTP3, PDE4A, ABRACL, SMARCD1, RTN1, DYDC2, TPBG, EFR3B, SMAGP, SARDH, SCEL, MLF2, ARHGAP18, ZNF101, TTK, AHI1, CTPS1, IL23R, SPN, ATP6V1G3, RHOH, SELL, ELOVL6, MON2, ZCCHC12, SMAD5, RNF32, CALM1, SMIM7, TWNK, CASP8AP2, PAPOLG, PSAT1, IL17RE, GLT8D1, CYB561D2, MRPL23, IDH1, INPP5B, ELAPOR1, KLF13, SLC25A3, PEX6, GPC5, CDK5R1, SLC25A23, FBXL22, USF1, GCK, HPRT1, GPRASP3, MREG, KYAT3, PDCD6IP, PPCDC, RPL5, TP53RK, ZRANB1, ADGRB3, BMP2K, DDX18, SLC15A2, KLF7, SPDYA, WDR81, NDUFB3, ELL2, TRIM24, CDIP1, TNFAIP3, HPS5, AGBL5, MCM3AP, CDCA8, USP27X, LIN7B, TNFSF13B, DAPL1, H1-0, CHPF, RNFT2, ADGRV1, HES1, C3orf62, TTC39C, PRSS8, POLE4, MED7, LGALS2, ARMCX4, PDLIM4, ATP8B3, CHRNA4, KCTD14, CDKN2C, MED6, SENP8, RCVRN, FBXO9, RACGAP1, ADAT1, PIAS3, GUCY1A2, RTCA, RBPJ, NDUFS5, EIF3H, ULBP1, SLC25A13, MIEN1, PML, EXOC6, MED1, SPIN4, IFT57, GADD45G, CXCR3, HES6, IRS2, ITPK1, FSHR, THSD1, KCNMB4, GBP7, DHX58, MAPK12, GPM6B, ARHGAP9, SLC25A40, RAB13, ZBTB10, NRM, SLC7A11, KLK11, CREB3L4, IFT38, TRAPPC2, DHX40, LAMP2, OPN3, S100A11, ANKLE2, CLNK, APBB3, IL2RG, SLC13A4, CRYGS, BYSL, RAPGEFL1, HSD17B10, CXCL1, PPP2R5B, DEFB4A, CD80, MTMR14, SYNGR2, MOGS, ABCA5, VPS28, NCAPG, KMT5B, ACP3, TGFBR3, PAF1, UFSP1, SELENON, ASNS, PEF1, NAIP, RNF150, CFAP119, PPP1R14B, FOXR2, CMTM6, ZFAND2B, ACSL1, TP53BP2, B3GNT5, ATP10D, CLCC1, PDE3B, VPREB1, GLB1L, CREB1, ARHGEF9, STMN1, ACTR6, DHFR, APOL6, ELP6, SCG3, BATF, ICOS, ARL17A, NELL2, TMEM184B, GPR135, KAT6B, LY6E, GRB7, FBXL8, ADGRL1, ADI1, TBC1D31, GJB5, ZNF710, SRSF7, IER3, PDC, HLA-DMA, SHISA3, ABT1, HIVEP2, PTPRF, MINDY2, ZPR1, LRRN3, OTUD1, OR10AD1, BRWD1, E2F1, TOGARAM1, SLC22A1, GPAT3, ST14, PTGS2, ARID5B, MPP7, CSTA, SLC6A18, LMCD1, NCBP2AS2, IP6K1, LDHB, ARB2A, TGM2, ILF2, RAPSN, DVL3, ERRFI1, EBI3, CYFIP1, ATP8A2, NPIPA1, MRPL46, SLC43A3, BTN2A1, SQLE, RPS3A, MARVELD1, SQSTM1, CREM, UTP14C, MCM4, H2AC25, GLRX5, TMEM44, MED22, BST2, COL10A1, ELK3, SLC9A8, SLC37A1, GTF2B, DMAC2L, BEX2, PLAUR, ARAP3, RORA
Column: 41467_2021_22975_MOESM7_ESM.xlsx-4_Genesets_used-Unnamed_120
Caption: the core eTreg cell genes, including BATF, CCND2, CCR8, TNFRSF18, and VDR, (Supplementary Data **4**)  Supplementary Data 4

Genes (310): CEP290, KLRG1, KIFC2, NABP1, UBR5, IGF2BP1, TLL2, KRT12, MRPS6, PRDM9, MFAP3, CD274, CCR6, CTNNA3, ALDH4A1, OSTM1, EFNA3, COL6A6, DDX49, PALMD, SLC35B1, OTULIN, F11, SH3BP5L, TRIP4, HIBCH, VSIR, ZBED8, ARHGEF18, POM121L12, PLAC8L1, MRPS18B, CYYR1, WDR26, PDHA1, KCNH7, TBC1D12, NFIA, LONP1, TAS1R3, RHOT2, SCGB3A1, HPSE, CD86, KRTAP11-1, DCK, WRAP73, TBX5, HSPB9, CACNA2D1, PMEPA1, FOXO3, GLT8D1, CNN2, SCAND1, KLF9, HSPA13, SERPINB2, ZNHIT6, TBC1D24, COMMD3, INPP5F, PSMD14, TRIM63, TRIM6, FGD2, KIF1B, UFD1, CSTF1, CD33, TP53, ZIK1, CCDC71L, MCUB, GCOM1, GALNT1, PRRT1, COL4A1, SPDYA, XKR8, WWC2, BIRC5, WFIKKN1, ZFTA, CALB1, MDGA2, PUS3, HAPSTR1, EEFSEC, PRR14L, CASP9, SAA4, TMCO1, CEP57, SLC25A25, BBS4, GP1BA, QTRT1, CDCA8, ZDHHC18, PLCXD3, OAS3, FNBP1L, PPAT, ZBTB45, GLIPR2, GZMA, TANC2, RPL6, SLC25A2, FTL, SPRED1, KEAP1, GATA3, IFITM1, CRYZ, LIPA, NFKBIL1, PI4K2B, SLC16A11, GTSF1, EEF1G, LRRC28, ALG13, DNAJC9, SPCS2, NTRK1, RNF144B, C1S, SYT6, IL17A, HEATR1, LOXL1, IRGQ, CD58, KIDINS220, STK38, DLL3, GTPBP2, UBD, AKAP9, IL10RA, TUBB, DUSP5, PPP2R5A, SUPT6H, CACYBP, CAPN5, PPP1R3B, ATF3, FILIP1L, HIPK2, CNTLN, GSKIP, PSMA3, SH2D2A, ZNF510, COBL, ICOS, MS4A2, CXCR5, CDK5R1, NMNAT3, SPATA1, PPP1R3F, CDC123, ATAD2, SUMO1, NKIRAS1, RAB27A, FUT7, PAQR7, BHLHE40, PSD, ALDH1A2, SLC16A12, FOXP1, SLC38A10, PACS1, DUSP22, ARRDC4, NXPE4, ZCCHC18, BCAR3, TWSG1, TRAF1, SLC1A1, MAT2A, MBOAT1, GABRB3, FLI1, PMPCA, ABCA1, MTREX, TRPC1, ZNF639, NCR3, CASK, EBI3, SIGLEC5, ACO1, RGS16, DSCC1, SLC20A1, GADD45G, CCN4, IL2RB, PRDM1, SAMTOR, ORC5, NDUFB2, GALNT2, NNAT, TRAP1, CCRL2, PSIP1, MUC4, TWF1, ID2, NET1, NAAA, EVPL, AIDA, PDC, SFR1, CCDC146, WTAP, ACSM5, SAMD9L, CIMIP7, MRPS27, PRDX3, PRKCG, RETN, IER3IP1, CNGA1, NIBAN3, CPNE7, RANGAP1, SAGE1, PRKN, DYRK2, SKA3, PIK3R5, CARTPT, IRF6, TRAFD1, ZFP36, HLA-DRB1, CENPT, DZIP1, SALL2, DALRD3, CHST12, HMGCL, CCNB2, MRTFB, PAN3, DCXR, BTG2, JUNB, CHSY1, LMAN1, KRT24, KNTC1, GPRC5D, CCR8, RNF19A, CRB3, SLC25A46, CTSV, CDH6, DAB1, ADGRV1, TCP11L2, IL27RA, CSNK1A1, USP21, NRROS, LGALS1, SMYD2, COL13A1, DCP1A, DNAJB13, ZNF80, EPRS1, GRHL2, HOMER2, PTGFR, FANCL, SLC9A6, CDKN2A, AASDHPPT, ZNF8, LZTFL1, RHOBTB1, NFKBIZ, MTTP, CSNK2B, TP53I13, GPATCH11, CPM, GALC, SRMS, GCG, SMPDL3B, RPL18A, STAG1, SAMD7, CD6
Column: 41467_2021_22975_MOESM7_ESM.xlsx-4_Genesets_used-Unnamed_121
Caption: the core eTreg cell genes, including BATF, CCND2, CCR8, TNFRSF18, and VDR, (Supplementary Data **4**)  Supplementary Data 4

Genes (310): ERP29, KCNA3, TENM1, FUT1, MAF, TMEM71, IFI35, CPLX2, SREK1, UPP1, H1-0, GIPC2, TRAM1, CRELD2, NUAK2, AIP, ZNF227, DLX1, PHF20, SLC35D4, NME4, CFAP96, FZD4, RITA1, CAMLG, PITPNM2, TIMM9, TAPBP, ECT2, DTWD1, ZMYND10, KIF13B, STX6, IL12A, PLK4, NDC80, ZNHIT6, GOLM1, IL17RA, INTS15, AP1S2, TPRA1, MYOZ1, TRIB1, SPCS2, SIPA1L1, MAPK8IP3, SLC4A9, CCDC7, GIGYF2, KCNAB2, BATF2, UPB1, DAB2IP, WASHC4, SLC25A36, EIF4G2, CTPS1, ELL2, CD101, PRXL2A, GEMIN6, NEIL1, NEU3, TMEM175, CD83, PIPOX, NPAT, IGFBP4, IQGAP3, AP3B2, LMCD1, F2RL1, IFI44L, GNAI3, RPL7, COMTD1, MXD3, CTSV, IL18, SLC35F1, SAMTOR, GABRA1, KLRK1, CERK, NDUFB9, RHOB, SMCHD1, PTPRE, WDR19, TRAPPC14, NEUROD1, SLC8B1, CXCR2, GADD45G, DIPK1A, B3GALT5, MYC, UNC45B, RBBP5, TLL2, CDC14A, C12orf43, LEPROT, TMEM186, TNFSF13B, GPC5, TAF8, ITGA6, NABP2, NDRG4, SLC38A10, PDLIM2, CRTAM, B3GALNT1, RIPK2, TENM2, STRIP2, ZNF287, HAUS4, KLK7, ACSL1, PTHLH, TP53INP1, DARS2, IL33R, RAB3GAP2, SNTG2, PTS, HLA-DOA, NUBPL, CDC6, FCGR2B, HNRNPR, STK11, SCP2, NAF1, SLC25A3, TRAPPC3, NCAPG2, ZBTB2, CDT1, DLL1, DHRS9, NBAS, PGPEP1L, TMPRSS5, SNX10, MAP4K4, NIBAN1, ZSCAN9, CELA1, VAV3, MAFF, TLK2, ETF1, CHMP4C, HLA-B, MCUB, CRIPTO, ZCCHC24, HSD17B11, PPAT, CSRNP3, ACOT12, CDK4, MLST8, HK3, SERTAD2, SLC25A32, DMRTA1, RPL38, CNP, TRIM28, ABLIM1, PLD1, UGT3A2, GALP, GDF10, DDX19A, PFKFB3, PFN2, TNRC18, PPT1, PLCL1, CFAP53, FABP7, ARHGEF12, ATP5PO, ADCY6, ACAP2, PLIN3, ITGAE, CHUK, SHMT2, TMT1A, MIIP, CYBB, NCAPD2, PGAM1, PIK3R3, KLHL33, SOCS1, WIPF3, ADCY7, SCML4, TIMM17A, PRKD1, BCAS1, PSMB3, RCBTB1, TMTC4, LITAF, ARRDC4, PSMA6, DNAJC6, LRRC23, GPI, PRRT3, HDAC10, S1PR2, IDH1, JPT1, TNFSF11, CNTLN, WDHD1, SRPK1, CGA, LGALS3, SF3A1, NDST2, S100A5, BACH2, FXYD2, DNAJB14, DENND4C, MAPK1, HS3ST3B1, DSPP, FILIP1, ARMCX2, OSBPL11, GPR37L1, IRX2, RIMOC1, LORICRIN, VAMP1, HRAS, PDHA2, PEX16, SCN11A, MATN1, TM6SF2, NFAT5, TSPAN3, GALNT4, CYB561D1, LY9, IFI30, PARS2, IPO11, SPATS2L, TMED3, ITPR3, KIF4A, CD52, EIF2B3, FHL2, ULK2, TPD52, MEF2D, CBFB, NUDT15, COMMD7, NME1, FHIP1B, TUBB, ASTE1, PUS10, REEP3, ALOX15B, PASK, IRF6, LTB4R, AK2, PSPN, COG1, LPAR4, TSPAN1, NELFE, HBS1L, PLEKHO1, IFIT1, FBXO6, TAF1D, TRIM7, CSPG5, TP53, PTGFRN, H4C16, CDK6, SMIM31, SLC12A7, HOXA4, ATP4A, BPNT2, CUTA, H3-3B, C1QL3, RIPOR2
Column: 41467_2021_22975_MOESM7_ESM.xlsx-4_Genesets_used-Unnamed_122
Caption: the core eTreg cell genes, including BATF, CCND2, CCR8, TNFRSF18, and VDR, (Supplementary Data **4**)  Supplementary Data 4

Paper: PMC8113485 (part 11 of 23)
